Paper: PMC4801338
Gene lists read by software from the paper's tables and supplementary files (Rummagene). Names were converted to human gene symbols, whatever the organism studied; row order is not kept.

Column: pone.0151264.s003.docx-0-Target_gene
Caption: Polymerase Chain Reaction (RT-PCR) was performed using the TaqMan™ Gene Expression Assay (Applied Biosystems) (**S2 Table**)  TaqMan™ assays used for quantitative real time PCR analysis.(DOCX)  Click here for additional data file
Genes (12): ISL1 GAPDH PAX6 TNNT2 NANOG SOX17 GATA4 NKX2-5 AFP SOX1 SMN1 TBXT
